Source: Rummagene, which extracts columns of genes from supplementary tables. Genes are given as human symbols even where the study used another organism, and not in the table's order.

Genes (1646): A1BG, A4GALT, A4GNT, AASDHPPT, ABHD10, ABLIM3, ABO, ACAA1, ACADM, ACADSB, ACADVL, ACAN, ACAP2, ACAT1, ACAT2, ACBD6, ACBD7, ACE, ACOT13, ACP1, ACP5, ACP6, ACSF2, ACVRL1, ACY1, ACYP2, ADAM22, ADAM23, ADAM9, ADAMTS13, ADAMTS5, ADAMTSL1, ADAMTSL2, ADGRE2, ADGRF5, ADH1A, ADH1C, ADH4, ADH5, ADH6, ADH7, ADI1, ADIPOQ, ADK, ADM2, AFM, AGFG1, AGRN, AGRP, AGT, AHSG, AIF1L, AK1, AKR1A1, AKR1B1, AKR1C3, AKR1C4, AKR1D1, AKR7A2, AKR7A3, ALAD, ALCAM, ALDH1A1, ALDH2, ALDH3A1, ALDH3B1, ALDH6A1, ALDOB, ALDOC, ALKBH3, ALOX15B, AMBP, AMIGO2, AMY1A, AMY2A, AMY2B, ANG, ANGPT1, ANGPT2, ANGPTL1, ANGPTL3, ANGPTL4, ANKRD27, ANTXR1, ANTXR2, ANXA1, ANXA11, ANXA2, ANXA4, ANXA5, ANXA7, AOC1, AOC2, AP1G2, AP2A2, AP4M1, APCS, APLP2, APMAP, APOA1, APOA4, APOA5, APOB, APOBEC3G, APOC1, APOC3, APOE, APOF, APOH, APOL1, APOL3, APP, APRT, ARB2A, ARF4, ARFIP1, ARG1, ARHGAP25, ARHGEF25, ARL3, ARL4D, ARPC1B, ARRB1, ARSA, ARSB, ARSK, ART3, ART4, AS3MT, ASAH2, ASF1A, ASGR1, ASIP, ASL, ASPH, ASPN, ASPRV1, ASRGL1, ATF6, ATOX1, ATP1B2, ATRN, ATXN3, AZGP1, B3GALT6, B3GAT3, B3GNT2, B3GNT8, B4GALT1, B4GALT2, B4GALT6, B4GALT7, BCAM, BCAN, BCAT2, BCHE, BCL10, BDH2, BDNF, BET1L, BID, BIN1, BLVRB, BMP1, BMP7, BMPER, BOC, BOLA1, BOLA3, BPGM, BPHL, BPI, BPIFA2, BPIFB1, BPNT1, BRSK2, BST1, BTC, BTD, BTN3A3, BTNL8, C1QC, C1QL1, C1QTNF3, C1QTNF5, C1QTNF9, C1R, C1RL, C1S, C1orf198, C3, C4BPA, C5, C6, C7, C8G, C9, CA1, CA10, CA11, CA12, CA13, CA3, CA6, CA8, CACNA2D3, CACYBP, CADM1, CALB2, CALCB, CALCOCO2, CAMK2D, CAMP, CAPG, CAPN2, CASP3, CASS4, CAT, CBL, CBLN1, CBLN4, CBR1, CBR3, CCDC126, CCDC134, CCDC50, CCDC80, CCL11, CCL14, CCL15, CCL16, CCL17, CCL18, CCL19, CCL21, CCL22, CCL23, CCL25, CCL27, CCL28, CCL3, CCL5, CCL7, CCL8, CCM2, CCNH, CCS, CCT5, CD109, CD14, CD160, CD177, CD200, CD200R1, CD209, CD244, CD248, CD274, CD300A, CD300C, CD33, CD36, CD4, CD46, CD48, CD55, CD58, CD59, CD5L, CD68, CD7, CD72, CD86, CD8A, CDCP1, CDH17, CDH5, CDHR5, CDKN1B, CDNF, CDON, CEACAM8, CEL, CELA2A, CES1, CETN3, CFD, CFH, CFHR1, CFHR2, CFHR3, CFHR4, CFHR5, CFI, CFL2, CHAD, CHGA, CHGB, CHI3L1, CHI3L2, CHIT1, CHKB, CHL1, CHMP2B, CHRD, CHRDL2, CHST11, CHST12, CHST15, CHST4, CHST9, CILP2, CINP, CKMT1A, CKMT2, CLEC11A, CLEC12A, CLEC1B, CLEC3B, CLEC4C, CLEC4G, CLIC5, CLINT1, CLMP, CLN5, CLPS, CLSTN1, CLSTN2, CMBL, CMPK1, CNDP1, CNN1, CNP, CNPY3, CNRIP1, CNTFR, CNTN1, CNTN2, CNTN4, CNTN5, CNTNAP2, COCH, COL10A1, COL15A1, COL18A1, COL1A1, COL28A1, COL3A1, COL6A1, COL6A2, COL6A3, COL9A1, COLEC10, COLEC11, COLEC12, COLGALT1, COMP, COMT, CP, CPA4, CPB1, CPB2, CPLX1, CPLX2, CPM, CPN2, CPNE1, CPOX, CPQ, CPXM1, CPZ, CR1, CR2, CRABP2, CRADD, CRAT, CREB3L4, CREG1, CRELD1, CRH, CRHBP, CRIPTO, CRISP2, CRISPLD2, CRLF1, CRNN, CROT, CRP, CRTAC1, CRTAM, CRYBB1, CRYGD, CRYZ, CSF1R, CSF2RB, CSGALNACT2, CSK, CSRP1, CST1, CST2, CST3, CST4, CST5, CST6, CST7, CTRB1, CTRB2, CTSB, CTSD, CTSE, CTSF, CTSH, CTSO, CTSS, CTSV, CTSZ, CX3CL1, CXCL1, CXCL10, CXCL11, CXCL12, CXCL16, CXCL5, CXCL6, CXCL8, CYB5A, CYB5D2, CYB5R2, CYTL1, DAPK2, DAPP1, DARS2, DBI, DBNL, DCLK1, DCTD, DCTPP1, DCXR, DDOST, DDT, DECR1, DECR2, DEF6, DEFA5, DEFB1, DEFB104A, DEFB4A, DHX58, DKK1, DKK3, DKKL1, DLD, DLK1, DLK2, DLL1, DLL4, DMKN, DNAJA4, DNAJB1, DNAJB11, DNAJB12, DNAJB14, DNAJB4, DNAJB6, DNAJB9, DNAJC10, DNAJC17, DNAJC27, DNAJC30, DOC2B, DPEP1, DPEP2, DPP7, DPT, DPY30, DSC2, DSCAM, DSG2, DTD1, DTD2, DTX3L, DTYMK, DUSP28, DUT, DYNLL2, EBI3, ECH1, ECHS1, ECI2, ECM1, EDAR, EDIL3, EFEMP1, EFNA3, EFNA5, EFNB2, EGF, EGFLAM, EGLN1, EHBP1, EIF1AD, EIF2B1, ELANE, ELMO1, EMILIN3, ENDOU, ENG, ENGASE, ENO2, ENO3, ENPEP, ENPP2, ENPP5, ENPP6, ENPP7, ENTPD5, ENTPD6, EPB41, EPHA1, EPHA10, EPHA2, EPHA4, EPHA5, EPHB1, EPHB2, EPHB4, EPHB6, EPO, ERAP1, ERAP2, ERBB3, ERLEC1, ESAM, ESD, ESM1, ETFA, EVA1C, EVL, F10, F11, F13B, F2, F5, F7, FABP1, FABP2, FABP4, FAH, FAHD1, FAIM, FAM151A, FAM171A1, FAM177A1, FAM20A, FAM20B, FAM3B, FAM3D, FAP, FAS, FASN, FBLN1, FBLN5, FBP1, FBP2, FCER2, FCGR2A, FCGR2B, FCGR3A, FCGR3B, FCN1, FCN2, FCN3, FCRL1, FCRL3, FCRL4, FCRL6, FCRLB, FER, FETUB, FGF2, FGF23, FGFBP1, FGFBP3, FGFR1, FGFR3, FGG, FGL1, FGL2, FGR, FH, FHIT, FIS1, FJX1, FKBP1B, FKBP2, FKBP4, FKBP7, FLII, FLRT2, FLRT3, FLT4, FMOD, FN1, FOLH1, FOLR2, FOLR3, FOXO3, FRZB, FSTL1, FSTL3, FSTL4, FTCD, FTL, FUT3, FUT5, FUT8, G3BP1, GAA, GABARAPL2, GALNT13, GALNT16, GALP, GAPDH, GAS1, GAS6, GATM, GBP1, GBP2, GC, GCA, GCKR, GCLM, GDF15, GDI2, GFER, GFRA1, GFRA2, GFRAL, GGH, GGPS1, GHR, GIP, GKN2, GLB1, GLCE, GLIPR1, GLIPR2, GLO1, GLRX, GLRX2, GLRX3, GLTPD2, GLUL, GM2A, GMDS, GMPR, GMPR2, GNGT2, GNLY, GNMT, GNPDA1, GNPNAT1, GNPTG, GNRH2, GNS, GOLM1, GP1BA, GP5, GP6, GPC1, GPC5, GPC6, GPCPD1, GPD1, GPN1, GPNMB, GPT, GPX7, GRAMD1C, GRAP, GRAP2, GREM1, GREM2, GRHPR, GRN, GSN, GSR, GSS, GSTA1, GSTM1, GSTM3, GSTM4, GSTO1, GSTP1, GSTT2B, GSTZ1, GUCA2B, GUK1, GUSB, GXYLT1, GZMA, GZMB, GZMK, GZMM, H6PD, HABP4, HADH, HAGH, HAPLN1, HAPLN4, HAVCR1, HBEGF, HBQ1, HBZ, HDGF, HDHD2, HDHD3, HEBP1, HEXB, HEXIM1, HEXIM2, HGD, HGF, HGFAC, HHIP, HIBCH, HINT1, HK2, HMBS, HMGCS2, HMOX1, HNRNPAB, HOMER2, HP, HPCAL1, HPGDS, HPSE, HRG, HS3ST3B1, HS6ST1, HS6ST3, HSD17B14, HSF1, HSP90B1, HSPA13, HSPB1, HSPG2, HTATIP2, HTN3, HTRA1, HYAL1, IBSP, ICAM1, ICAM4, ICAM5, ICOSLG, IDH1, IDI1, IDI2, IDO1, IDUA, IFI16, IFIT3, IFNAR1, IFNGR1, IFNL3, IFNLR1, IGDCC4, IGF1R, IGF2R, IGFALS, IGFBP1, IGFBP2, IGFBP3, IGFBP4, IGFBP5, IGFBP6, IGFBP7, IGFLR1, IGLL1, IGLON5, IGSF3, IGSF8, IHH, IL10RB, IL11RA, IL12B, IL12RB1, IL15RA, IL16, IL17B, IL17RA, IL17RD, IL18R1, IL18RAP, IL1R1, IL1R2, IL1RAP, IL1RN, IL20RA, IL22, IL22RA2, IL27RA, IL2RA, IL2RB, IL33R, IL36R, IL5RA, IL6R, IL6ST, IL7R, IL9, INHBA, INHBB, INHBC, INPP5B, INSL5, INSR, IRAK4, IRF2, IRF3, ISG15, ISLR2, ISOC1, ITGA2, ITIH1, ITIH2, ITIH3, ITIH4, ITIH5, ITLN1, ITPA, ITPKA, IVD, JAG1, JUND, KCNAB2, KDR, KIAA1549L, KIR2DL3, KIR2DL4, KIRREL2, KIT, KL, KLB, KLC1, KLK10, KLK11, KLK12, KLK13, KLK14, KLK3, KLK7, KLK8, KLKB1, KLRB1, KNG1, KPNA2, KPNA6, KREMEN1, KRT1, KRT20, KRT5, KYNU, LACRT, LAG3, LAMC2, LANCL1, LAP3, LAYN, LBP, LCN1, LCN2, LCP1, LCT, LDHA, LDHB, LDHC, LDLRAP1, LEAP2, LECT2, LEFTY2, LEPR, LGALS2, LGALS3, LGALS3BP, LGALS4, LGALS9, LGMN, LGR4, LGR5, LHB, LIFR, LILRA2, LILRA4, LILRA5, LILRA6, LILRB1, LILRB2, LILRB5, LIMA1, LINGO1, LIPN, LMAN2L, LOXL3, LPO, LRIG1, LRIG3, LRP10, LRP11, LRP12, LRP4, LRP8, LRPAP1, LRRC15, LRRC32, LRRC4C, LRRTM2, LRRTM4, LSAMP, LTBP4, LTF, LUM, LY75, LY9, LYPD3, LYPLAL1, LYVE1, LYZ, LZIC, MAGI2, MAN1A2, MAN1C1, MAN2B2, MANBA, MANEA, MANF, MANSC1, MANSC4, MAP1LC3A, MAP2K1, MAP2K3, MAP3K3, MAPK12, MAPK13, MAPK3, MAPK8, MAPK9, MAPKAPK2, MAPRE1, MAPRE2, MARK3, MASP1, MATN2, MATN3, MATN4, MAX, MBL2, MCEE, MCEMP1, MCF2L, MCL1, MDGA1, MDGA2, MDH1, MDK, MET, METAP1, METTL24, MFAP2, MFAP4, MFGE8, MFNG, MGAT1, MGAT2, MGAT4B, MGAT4C, MGP, MIA, MIF, MINPP1, MLN, MMAB, MMP1, MMP10, MMP12, MMP13, MMP19, MMP2, MMP7, MMP8, MMP9, MPG, MPO, MPPED2, MPST, MRC1, MRC2, MSMB, MSMP, MST1, MTHFD1, MTHFD2, MTHFS, MTHFSD, MTRF1L, MUC16, MUSK, MVD, MX1, MXRA7, MXRA8, MYBPC1, MYOC, MYOM2, NAAA, NADK, NAGK, NAGLU, NAGPA, NANS, NAP1L4, NAPG, NBL1, NCAM1, NCAM2, NCAN, NCF1, NCR1, NDE1, NDRG3, NDST1, NEGR1, NEK7, NELL1, NEO1, NETO1, NFASC, NFKB1, NHEJ1, NID1, NID2, NIT2, NLGN1, NMB, NME2, NME4, NMRAL1, NMT1, NMT2, NNMT, NOG, NOTCH1, NOTCH3, NOTUM, NPDC1, NPL, NPNT, NPPA, NPPB, NPTX1, NPTX2, NPTXR, NPW, NQO1, NQO2, NRBP1, NRCAM, NRP1, NRP2, NRXN3, NSF, NSFL1C, NT5C, NT5C2, NT5C3A, NT5DC3, NT5E, NT5M, NTF3, NTM, NTN1, NTN4, NTNG1, NTRK2, NTRK3, NUCB1, NUDCD3, NUDT12, NUDT2, NUDT5, NUDT9, OAF, OBP2B, OGN, OLA1, OLFM1, OLFM2, OLFML3, OLR1, OMD, OMG, OPCML, OSMR, OVCA2, OXT, P4HB, PAICS, PAK4, PAM, PARK7, PARP1, PARVA, PATE4, PAWR, PCBD1, PCBD2, PCDH9, PCNP, PCOLCE, PCOLCE2, PCSK1, PCSK2, PCSK7, PCSK9, PCYOX1, PDCD1LG2, PDCD5, PDCD6, PDCD6IP, PDE4A, PDE5A, PDGFA, PDGFD, PDGFRA, PDGFRB, PDGFRL, PDHX, PDIA5, PDK1, PDLIM1, PDLIM4, PDXK, PEAR1, PEBP1, PECR, PELO, PENK, PEX14, PF4, PF4V1, PFKM, PGD, PGLS, PGLYRP1, PGLYRP2, PGLYRP3, PGM1, PGM2, PGP, PHPT1, PI3, PIANP, PIGR, PIK3CG, PILRA, PIP, PIP4K2A, PKDCC, PKLR, PKP2, PLA2G12B, PLA2G2A, PLA2G7, PLA2R1, PLAT, PLAU, PLAUR, PLCG1, PLCG2, PLD3, PLEK, PLEKHA1, PLEKHA7, PLG, PLOD2, PLOD3, PLTP, PLXNA1, PLXNA4, PLXNB2, PLXNC1, PLXND1, PMEL, PMM1, PMM2, PMVK, PNKP, PNLIP, PNLIPRP1, PNLIPRP2, PNP, POFUT1, POFUT3, POGLUT1, POLI, POLM, POMGNT2, POR, POSTN, PPA1, PPA2, PPCS, PPIC, PPID, PPIE, PPIH, PPIL1, PPP1R14A, PPP1R1A, PPP2R5A, PPT1, PRCP, PRDX1, PRDX6, PREP, PRG3, PRKCA, PRKCB, PRKCSH, PROC, PROK2, PROS1, PRPSAP1, PRPSAP2, PRSS1, PRSS2, PRSS22, PRSS27, PRSS3, PRSS57, PRSS8, PRTN3, PSAP, PSAPL1, PSAT1, PSG3, PSG4, PSG5, PSG7, PSG9, PSMB1, PSMB4, PSMD9, PSME1, PSME2, PTEN, PTGDS, PTGES2, PTGFRN, PTGR1, PTHLH, PTK7, PTN, PTPN7, PTPN9, PTPRJ, PTPRS, PTPRU, PXDN, PYGL, PYY, PZP, QDPR, QPCT, QPCTL, QSOX2, RAB1A, RAB21, RAB22A, RAB31, RAB6B, RAD23B, RALB, RAP1GDS1, RARRES1, RARRES2, RBM17, RBP1, RBP4, RBP5, RBP7, RCAN1, RCN1, RECQL, REG1A, REG1B, REG3A, REG3G, REG4, RELT, REN, RET, RETN, REXO2, RFESD, RFK, RGMA, RGMB, RGS18, RHOC, RIPK2, RMDN1, RNASE1, RNASE2, RNASE3, RNASE4, RNASE6, RNASET2, RNPEP, ROBO1, ROBO2, ROR1, ROR2, RPE, RPIA, RPN1, RPS6KA1, RRM1, RRM2B, RSPO1, RSPO3, RSPO4, RTN4IP1, RTN4R, RTP4, S100A12, S100A14, S100A16, S100A2, S100A4, S100A6, S100A7, S100A9, SAA1, SAA2, SAA4, SAR1A, SARS2, SAT2, SBDS, SCARA5, SCARF1, SCARF2, SCG3, SCGB3A1, SCGN, SCIN, SCO2, SCUBE1, SCUBE3, SDCBP2, SDF2, SDF2L1, SDSL, SECTM1, SELE, SELL, SELP, SELPLG, SEMA3C, SEMA3E, SEMA3G, SEMA4A, SEMA4C, SEMA4D, SEMA5A, SEMA6A, SEMA6B, SEMA7A, SEPSECS, SERPINA1, SERPINA10, SERPINA11, SERPINA12, SERPINA3, SERPINA4, SERPINA5, SERPINA9, SERPINB1, SERPINB13, SERPINB4, SERPINB5, SERPINB8, SERPINC1, SERPIND1, SERPINE1, SERPINE2, SERPINF1, SERPINF2, SERPING1, SERPINH1, SEZ6L, SF3B4, SFRP1, SFRP4, SFTPB, SFTPD, SGK3, SH3BGRL2, SH3BGRL3, SH3BP2, SH3GLB2, SHANK3, SHBG, SHH, SHMT1, SIAE, SIGLEC1, SIGLEC12, SIGLEC14, SIGLEC5, SIGLEC6, SIGLEC7, SIGLEC9, SIRPA, SIRPB1, SIRPG, SLAMF6, SLAMF7, SLIT2, SLITRK1, SLITRK3, SLITRK5, SLITRK6, SLMAP, SLPI, SMAD1, SMAP1, SMOC1, SMOC2, SMPD1, SMPDL3A, SNAP29, SNCA, SNPH, SNUPN, SNX1, SNX8, SOD3, SORCS1, SORD, SPARC, SPARCL1, SPATA20, SPHK1, SPHK2, SPINK1, SPINK2, SPINK4, SPINK5, SPINK6, SPINK7, SPINT1, SPINT2, SPINT3, SPOCK2, SPOCK3, SPON1, SPON2, SPP1, SRA1, SRGN, SRI, SRL, ST13, ST3GAL1, ST3GAL6, ST6GALNAC6, ST8SIA6, STAMBP, STAMBPL1, STARD5, STAT3, STAT6, STC1, STIM1, STX7, STX8, SUB1, SULT1A3, SULT2A1, SUMO3, SVEP1, SWAP70, SYK, SYT11, TAC1, TAGLN, TAGLN2, TALDO1, TAPBP, TAPBPL, TAX1BP3, TBCB, TBCE, TCEA2, TCL1A, TCN1, TCN2, TEC, TEK, TES, TESC, TF, TFF1, TFF2, TFF3, TFPI, TFPI2, TG, TGFBI, TGFBR3, TGM2, TGM3, TGM4, THBS1, THBS2, THBS3, THBS4, THG1L, THSD1, THYN1, TIE1, TIMD4, TIMP2, TIMP3, TIMP4, TINAGL1, TIRAP, TLL1, TLR2, TLR3, TMEFF1, TMEM106A, TMEM106B, TMEM132A, TMEM132B, TMEM132D, TMEM190, TNC, TNFAIP3, TNFAIP6, TNFAIP8, TNFRSF11B, TNFRSF17, TNFRSF19, TNFRSF1A, TNFRSF1B, TNFRSF21, TNFSF12, TNFSF13B, TNFSF14, TNFSF15, TNFSF8, TNR, TP53I3, TPI1, TPM4, TPP1, TPSAB1, TPSB2, TPST1, TPST2, TRDMT1, TREM1, TREM2, TREML2, TRIL, TRIM3, TRIO, TSG101, TSSC4, TSTD1, TTL, TWSG1, TXNDC12, TXNDC15, TXNDC5, TXNL4B, TYRO3, UAP1, UBASH3B, UBE2C, UBE2F, UBE2N, UBLCP1, UBXN2B, UCMA, UGDH, UGT1A1, UGT1A6, ULK3, UNC5B, UNC5C, UNC5D, UPP1, UROD, UROS, USP15, USP8, UST, UXS1, VASN, VAT1, VAV1, VEGFA, VEGFC, VIM, VIT, VNN2, VOPP1, VPS26A, VTA1, VTN, VWA1, VWA2, VWC2, VWF, WBP2, WFDC1, WFDC2, WFDC5, WFIKKN1, WFIKKN2, WIF1, WWOX, XCL2, XPNPEP1, XRCC4, XXYLT1, YEATS4, YWHAB, ZFAND1, ZG16B, ZYX
Column: 12916_2025_3848_MOESM1_ESM.xlsx-S5-Table_S5_The_genes_plasma_protein_in_whole_blood_for_deCODE

Genes (1645): A1BG, A4GALT, A4GNT, AASDHPPT, ABHD10, ABLIM3, ABO, ACAA1, ACADM, ACADSB, ACADVL, ACAN, ACAP2, ACAT1, ACAT2, ACBD6, ACBD7, ACE, ACOT13, ACP1, ACP5, ACP6, ACSF2, ACVRL1, ACY1, ACYP2, ADAM22, ADAM23, ADAM9, ADAMTS13, ADAMTS5, ADAMTSL1, ADAMTSL2, ADGRE2, ADGRF5, ADH1A, ADH1C, ADH4, ADH5, ADH6, ADH7, ADI1, ADIPOQ, ADK, ADM2, AFM, AGFG1, AGRN, AGRP, AGT, AHSG, AIF1L, AK1, AKR1A1, AKR1B1, AKR1C3, AKR1C4, AKR1D1, AKR7A2, AKR7A3, ALAD, ALCAM, ALDH1A1, ALDH2, ALDH3A1, ALDH3B1, ALDH6A1, ALDOB, ALDOC, ALKBH3, ALOX15B, AMBP, AMIGO2, AMY1A, AMY2A, AMY2B, ANG, ANGPT1, ANGPT2, ANGPTL1, ANGPTL3, ANGPTL4, ANKRD27, ANTXR1, ANTXR2, ANXA1, ANXA11, ANXA2, ANXA4, ANXA5, ANXA7, AOC1, AOC2, AP1G2, AP2A2, AP4M1, APCS, APLP2, APMAP, APOA1, APOA4, APOA5, APOB, APOBEC3G, APOC1, APOC3, APOE, APOF, APOH, APOL1, APOL3, APP, APRT, ARB2A, ARF4, ARFIP1, ARG1, ARHGAP25, ARHGEF25, ARL3, ARL4D, ARPC1B, ARRB1, ARSA, ARSB, ARSK, ART3, ART4, AS3MT, ASAH2, ASF1A, ASGR1, ASIP, ASL, ASPH, ASPN, ASPRV1, ASRGL1, ATF6, ATOX1, ATP1B2, ATRN, ATXN3, AZGP1, B3GALT6, B3GAT3, B3GNT2, B3GNT8, B4GALT1, B4GALT2, B4GALT6, B4GALT7, BCAM, BCAN, BCAT2, BCHE, BCL10, BDH2, BDNF, BET1L, BID, BIN1, BLVRB, BMP1, BMP7, BMPER, BOC, BOLA1, BOLA3, BPGM, BPHL, BPI, BPIFA2, BPIFB1, BPNT1, BRSK2, BST1, BTC, BTD, BTN3A3, BTNL8, C1QC, C1QL1, C1QTNF3, C1QTNF5, C1QTNF9, C1R, C1RL, C1S, C1orf198, C3, C4BPA, C5, C6, C7, C8G, C9, CA1, CA10, CA11, CA12, CA13, CA3, CA6, CA8, CACNA2D3, CACYBP, CADM1, CALB2, CALCB, CALCOCO2, CAMK2D, CAMP, CAPG, CAPN2, CASP3, CASS4, CAT, CBL, CBLN1, CBLN4, CBR1, CBR3, CCDC126, CCDC134, CCDC50, CCDC80, CCL11, CCL14, CCL15, CCL16, CCL17, CCL18, CCL19, CCL21, CCL22, CCL23, CCL25, CCL27, CCL28, CCL3, CCL5, CCL7, CCL8, CCM2, CCNH, CCS, CCT5, CD109, CD14, CD160, CD177, CD200, CD200R1, CD209, CD244, CD248, CD274, CD300A, CD300C, CD33, CD36, CD4, CD46, CD48, CD55, CD58, CD59, CD5L, CD68, CD7, CD72, CD86, CD8A, CDCP1, CDH17, CDH5, CDHR5, CDKN1B, CDNF, CDON, CEACAM8, CEL, CELA2A, CES1, CETN3, CFD, CFH, CFHR1, CFHR2, CFHR3, CFHR4, CFHR5, CFI, CFL2, CHAD, CHGA, CHGB, CHI3L1, CHI3L2, CHIT1, CHKB, CHL1, CHMP2B, CHRD, CHRDL2, CHST11, CHST12, CHST15, CHST4, CHST9, CILP2, CINP, CKMT1A, CKMT2, CLEC11A, CLEC12A, CLEC1B, CLEC3B, CLEC4C, CLEC4G, CLIC5, CLINT1, CLMP, CLN5, CLPS, CLSTN1, CLSTN2, CMBL, CMPK1, CNDP1, CNN1, CNP, CNPY3, CNRIP1, CNTFR, CNTN1, CNTN2, CNTN4, CNTN5, CNTNAP2, COCH, COL10A1, COL15A1, COL18A1, COL1A1, COL28A1, COL3A1, COL6A1, COL6A2, COL6A3, COL9A1, COLEC10, COLEC11, COLEC12, COLGALT1, COMP, COMT, CP, CPA4, CPB1, CPB2, CPLX1, CPLX2, CPM, CPN2, CPNE1, CPOX, CPQ, CPXM1, CPZ, CR1, CR2, CRABP2, CRADD, CRAT, CREB3L4, CREG1, CRELD1, CRH, CRHBP, CRIPTO, CRISP2, CRISPLD2, CRLF1, CRNN, CROT, CRP, CRTAC1, CRTAM, CRYBB1, CRYGD, CRYZ, CSF1R, CSF2RB, CSGALNACT2, CSK, CSRP1, CST1, CST2, CST3, CST4, CST5, CST6, CST7, CTRB1, CTRB2, CTSB, CTSD, CTSE, CTSF, CTSH, CTSO, CTSS, CTSV, CTSZ, CX3CL1, CXCL1, CXCL10, CXCL11, CXCL12, CXCL16, CXCL5, CXCL6, CXCL8, CYB5A, CYB5D2, CYB5R2, CYTL1, DAPK2, DAPP1, DARS2, DBI, DBNL, DCLK1, DCTD, DCTPP1, DCXR, DDOST, DDT, DECR1, DECR2, DEF6, DEFA5, DEFB1, DEFB104A, DEFB4A, DHX58, DKK1, DKK3, DKKL1, DLD, DLK1, DLK2, DLL1, DLL4, DMKN, DNAJA4, DNAJB1, DNAJB11, DNAJB12, DNAJB14, DNAJB4, DNAJB6, DNAJB9, DNAJC10, DNAJC17, DNAJC27, DNAJC30, DOC2B, DPEP1, DPEP2, DPP7, DPT, DPY30, DSC2, DSCAM, DSG2, DTD1, DTD2, DTX3L, DTYMK, DUSP13B, DUSP28, DUT, DYNLL2, EBI3, ECH1, ECHS1, ECI2, ECM1, EDAR, EDIL3, EFEMP1, EFNA3, EFNA5, EFNB2, EGF, EGFLAM, EGLN1, EHBP1, EIF1AD, EIF2B1, ELANE, ELMO1, EMILIN3, ENDOU, ENG, ENGASE, ENO2, ENO3, ENPEP, ENPP2, ENPP5, ENPP6, ENPP7, ENTPD5, ENTPD6, EPB41, EPHA1, EPHA10, EPHA2, EPHA4, EPHA5, EPHB1, EPHB2, EPHB4, EPHB6, EPO, ERAP1, ERAP2, ERBB3, ERLEC1, ESAM, ESD, ESM1, ETFA, EVA1C, EVL, F10, F11, F13B, F2, F5, F7, FABP1, FABP2, FABP4, FAH, FAHD1, FAIM, FAM151A, FAM171A1, FAM177A1, FAM20A, FAM20B, FAM3B, FAM3D, FAP, FAS, FASN, FBLN1, FBLN5, FBP1, FBP2, FCER2, FCGR2A, FCGR2B, FCGR3A, FCGR3B, FCN1, FCN2, FCN3, FCRL1, FCRL3, FCRL4, FCRL6, FCRLB, FER, FETUB, FGF2, FGF23, FGFBP1, FGFBP3, FGFR1, FGFR3, FGG, FGL1, FGL2, FGR, FH, FHIT, FIS1, FJX1, FKBP1B, FKBP2, FKBP4, FKBP7, FLII, FLRT2, FLRT3, FLT4, FMOD, FN1, FOLH1, FOLR2, FOLR3, FOXO3, FRZB, FSTL1, FSTL3, FSTL4, FTCD, FTL, FUT3, FUT5, FUT8, G3BP1, GAA, GABARAPL2, GALNT16, GALP, GAPDH, GAS1, GAS6, GATM, GBP1, GBP2, GC, GCA, GCKR, GCLM, GDF15, GDI2, GFER, GFRA1, GFRA2, GFRAL, GGH, GGPS1, GHR, GIP, GKN2, GLB1, GLCE, GLIPR1, GLIPR2, GLO1, GLRX, GLRX2, GLRX3, GLTPD2, GLUL, GM2A, GMDS, GMPR, GMPR2, GNGT2, GNLY, GNMT, GNPDA1, GNPNAT1, GNPTG, GNRH2, GNS, GOLM1, GP1BA, GP5, GP6, GPC1, GPC5, GPC6, GPCPD1, GPD1, GPN1, GPNMB, GPT, GPX7, GRAMD1C, GRAP, GRAP2, GREM1, GREM2, GRHPR, GRN, GSN, GSR, GSS, GSTA1, GSTM1, GSTM3, GSTM4, GSTO1, GSTP1, GSTT2B, GSTZ1, GUCA2B, GUK1, GUSB, GXYLT1, GZMA, GZMB, GZMK, GZMM, H6PD, HABP4, HADH, HAGH, HAPLN1, HAPLN4, HAVCR1, HBEGF, HBQ1, HBZ, HDGF, HDHD2, HDHD3, HEBP1, HEXB, HEXIM1, HEXIM2, HGD, HGF, HGFAC, HHIP, HIBCH, HINT1, HK2, HMBS, HMGCS2, HMOX1, HNRNPAB, HOMER2, HP, HPCAL1, HPGDS, HPSE, HRG, HS3ST3B1, HS6ST1, HS6ST3, HSD17B14, HSF1, HSP90B1, HSPA13, HSPB1, HSPG2, HTATIP2, HTN3, HTRA1, HYAL1, IBSP, ICAM1, ICAM4, ICAM5, ICOSLG, IDH1, IDI1, IDI2, IDO1, IDUA, IFI16, IFIT3, IFNAR1, IFNGR1, IFNL3, IFNLR1, IGDCC4, IGF1R, IGF2R, IGFALS, IGFBP1, IGFBP2, IGFBP3, IGFBP4, IGFBP5, IGFBP6, IGFBP7, IGFLR1, IGLL1, IGLON5, IGSF3, IGSF8, IHH, IL10RB, IL11RA, IL12B, IL12RB1, IL15RA, IL16, IL17B, IL17RA, IL17RD, IL18R1, IL18RAP, IL1R1, IL1R2, IL1RAP, IL1RN, IL20RA, IL22, IL22RA2, IL27RA, IL2RA, IL2RB, IL33R, IL36R, IL5RA, IL6R, IL6ST, IL7R, IL9, INHBA, INHBB, INHBC, INPP5B, INSL5, INSR, IRAK4, IRF2, IRF3, ISG15, ISLR2, ISOC1, ITGA2, ITIH1, ITIH2, ITIH3, ITIH4, ITIH5, ITLN1, ITPA, ITPKA, IVD, JAG1, JUND, KCNAB2, KDR, KIAA1549L, KIR2DL3, KIR2DL4, KIRREL2, KIT, KL, KLB, KLC1, KLK10, KLK11, KLK12, KLK13, KLK14, KLK3, KLK7, KLK8, KLKB1, KLRB1, KNG1, KPNA2, KPNA6, KREMEN1, KRT1, KRT20, KRT5, KYNU, LACRT, LAG3, LAMC2, LANCL1, LAP3, LAYN, LBP, LCN1, LCN2, LCP1, LCT, LDHA, LDHB, LDHC, LDLRAP1, LEAP2, LECT2, LEFTY2, LEPR, LGALS2, LGALS3, LGALS3BP, LGALS4, LGALS9, LGMN, LGR4, LGR5, LHB, LIFR, LILRA2, LILRA4, LILRA5, LILRA6, LILRB1, LILRB2, LILRB5, LIMA1, LINGO1, LIPN, LMAN2L, LOXL3, LPO, LRIG1, LRIG3, LRP10, LRP11, LRP12, LRP4, LRP8, LRPAP1, LRRC15, LRRC32, LRRC4C, LRRTM2, LRRTM4, LSAMP, LTBP4, LTF, LUM, LY75, LY9, LYPD3, LYPLAL1, LYVE1, LYZ, LZIC, MAGI2, MAN1A2, MAN1C1, MAN2B2, MANBA, MANEA, MANF, MANSC1, MANSC4, MAP1LC3A, MAP2K1, MAP2K3, MAP3K3, MAPK12, MAPK13, MAPK3, MAPK8, MAPK9, MAPKAPK2, MAPRE1, MAPRE2, MARK3, MASP1, MATN2, MATN3, MATN4, MAX, MBL2, MCEE, MCEMP1, MCF2L, MCL1, MDGA1, MDGA2, MDH1, MDK, MET, METAP1, METTL24, MFAP2, MFAP4, MFGE8, MFNG, MGAT1, MGAT2, MGAT4B, MGAT4C, MGP, MIA, MIF, MINPP1, MLN, MMAB, MMP1, MMP10, MMP12, MMP13, MMP19, MMP2, MMP7, MMP8, MMP9, MPG, MPO, MPPED2, MPST, MRC1, MRC2, MSMB, MSMP, MST1, MTHFD1, MTHFD2, MTHFS, MTHFSD, MTRF1L, MUC16, MUSK, MVD, MX1, MXRA7, MXRA8, MYBPC1, MYOC, MYOM2, NAAA, NADK, NAGK, NAGLU, NAGPA, NANS, NAP1L4, NAPG, NCAM1, NCAM2, NCAN, NCF1, NCR1, NDE1, NDRG3, NDST1, NEGR1, NEK7, NELL1, NEO1, NETO1, NFASC, NFKB1, NHEJ1, NID1, NID2, NIT2, NLGN1, NMB, NME2, NME4, NMRAL1, NMT1, NMT2, NNMT, NOG, NOTCH1, NOTCH3, NOTUM, NPDC1, NPL, NPNT, NPPA, NPPB, NPTX1, NPTX2, NPTXR, NPW, NQO1, NQO2, NRBP1, NRCAM, NRP1, NRP2, NRXN3, NSF, NSFL1C, NT5C, NT5C2, NT5C3A, NT5DC3, NT5E, NT5M, NTF3, NTM, NTN1, NTN4, NTNG1, NTRK2, NTRK3, NUCB1, NUDCD3, NUDT12, NUDT2, NUDT5, NUDT9, OAF, OBP2B, OGN, OLA1, OLFM1, OLFM2, OLFML3, OLR1, OMD, OMG, OPCML, OSMR, OVCA2, OXT, P4HB, PAICS, PAK4, PAM, PARK7, PARP1, PARVA, PATE4, PAWR, PCBD1, PCBD2, PCDH9, PCNP, PCOLCE, PCOLCE2, PCSK1, PCSK2, PCSK7, PCSK9, PCYOX1, PDCD1LG2, PDCD5, PDCD6, PDCD6IP, PDE4A, PDE5A, PDGFA, PDGFD, PDGFRA, PDGFRB, PDGFRL, PDHX, PDIA5, PDK1, PDLIM1, PDLIM4, PDXK, PEAR1, PEBP1, PECR, PELO, PENK, PEX14, PF4, PF4V1, PFKM, PGD, PGLS, PGLYRP1, PGLYRP2, PGLYRP3, PGM1, PGM2, PGP, PHPT1, PI3, PIANP, PIGR, PIK3CG, PILRA, PIP, PIP4K2A, PKDCC, PKLR, PKP2, PLA2G12B, PLA2G2A, PLA2G7, PLA2R1, PLAT, PLAU, PLAUR, PLCG1, PLCG2, PLD3, PLEK, PLEKHA1, PLEKHA7, PLG, PLOD2, PLOD3, PLTP, PLXNA1, PLXNA4, PLXNB2, PLXNC1, PLXND1, PMEL, PMM1, PMM2, PMVK, PNKP, PNLIP, PNLIPRP1, PNLIPRP2, PNP, POFUT1, POFUT3, POGLUT1, POLI, POLM, POMGNT2, POR, POSTN, PPA1, PPA2, PPCS, PPIC, PPID, PPIE, PPIH, PPIL1, PPP1R14A, PPP1R1A, PPP2R5A, PPT1, PRCP, PRDX1, PRDX6, PREP, PRG3, PRKCA, PRKCB, PRKCSH, PROC, PROK2, PROS1, PRPSAP1, PRPSAP2, PRSS1, PRSS2, PRSS22, PRSS27, PRSS3, PRSS57, PRSS8, PRTN3, PSAP, PSAPL1, PSAT1, PSG3, PSG4, PSG5, PSG7, PSG9, PSMB1, PSMB4, PSMD9, PSME1, PSME2, PTEN, PTGDS, PTGES2, PTGFRN, PTGR1, PTHLH, PTK7, PTN, PTPN7, PTPN9, PTPRJ, PTPRS, PTPRU, PXDN, PYGL, PYY, PZP, QDPR, QPCT, QPCTL, QSOX2, RAB1A, RAB21, RAB22A, RAB31, RAB6B, RAD23B, RALB, RAP1GDS1, RARRES1, RARRES2, RBM17, RBP1, RBP4, RBP5, RBP7, RCAN1, RCN1, RECQL, REG1A, REG1B, REG3A, REG3G, REG4, RELT, REN, RET, RETN, REXO2, RFESD, RFK, RGMA, RGMB, RGS18, RHOC, RIPK2, RMDN1, RNASE1, RNASE2, RNASE3, RNASE4, RNASE6, RNASET2, RNPEP, ROBO1, ROBO2, ROR1, ROR2, RPE, RPIA, RPN1, RPS6KA1, RRM1, RRM2B, RSPO1, RSPO3, RSPO4, RTN4IP1, RTN4R, RTP4, S100A12, S100A14, S100A16, S100A2, S100A4, S100A6, S100A7, S100A9, SAA1, SAA2, SAA4, SAR1A, SARS2, SAT2, SBDS, SCARA5, SCARF1, SCARF2, SCG3, SCGB3A1, SCGN, SCIN, SCO2, SCUBE1, SCUBE3, SDCBP2, SDF2, SDF2L1, SDSL, SECTM1, SELE, SELL, SELP, SELPLG, SEMA3C, SEMA3E, SEMA3G, SEMA4A, SEMA4C, SEMA4D, SEMA5A, SEMA6A, SEMA6B, SEMA7A, SEPSECS, SERPINA1, SERPINA10, SERPINA11, SERPINA12, SERPINA3, SERPINA4, SERPINA5, SERPINA9, SERPINB1, SERPINB13, SERPINB4, SERPINB5, SERPINB8, SERPINC1, SERPIND1, SERPINE1, SERPINE2, SERPINF1, SERPINF2, SERPING1, SERPINH1, SEZ6L, SF3B4, SFRP1, SFRP4, SFTPB, SFTPD, SGK3, SH3BGRL2, SH3BGRL3, SH3BP2, SH3GLB2, SHANK3, SHBG, SHH, SHMT1, SIAE, SIGLEC1, SIGLEC12, SIGLEC14, SIGLEC5, SIGLEC6, SIGLEC7, SIGLEC9, SIRPA, SIRPB1, SIRPG, SLAMF6, SLAMF7, SLIT2, SLITRK1, SLITRK3, SLITRK5, SLITRK6, SLMAP, SLPI, SMAD1, SMAP1, SMOC1, SMOC2, SMPD1, SMPDL3A, SNAP29, SNCA, SNPH, SNUPN, SNX1, SNX8, SOD3, SORCS1, SORD, SPARC, SPARCL1, SPATA20, SPHK1, SPHK2, SPINK1, SPINK2, SPINK4, SPINK5, SPINK6, SPINK7, SPINT1, SPINT2, SPINT3, SPOCK2, SPOCK3, SPON1, SPON2, SPP1, SRA1, SRGN, SRI, SRL, ST13, ST3GAL1, ST3GAL6, ST6GALNAC6, ST8SIA6, STAMBP, STAMBPL1, STARD5, STAT3, STAT6, STC1, STIM1, STX7, STX8, SUB1, SULT1A3, SULT2A1, SUMO3, SVEP1, SWAP70, SYK, SYT11, TAC1, TAGLN, TAGLN2, TALDO1, TAPBP, TAPBPL, TAX1BP3, TBCB, TBCE, TCEA2, TCL1A, TCN1, TCN2, TEC, TEK, TES, TESC, TF, TFF1, TFF2, TFF3, TFPI, TFPI2, TG, TGFBI, TGFBR3, TGM2, TGM3, TGM4, THBS1, THBS2, THBS3, THBS4, THG1L, THSD1, THYN1, TIE1, TIMD4, TIMP2, TIMP3, TIMP4, TINAGL1, TIRAP, TLL1, TLR2, TLR3, TMEFF1, TMEM106A, TMEM106B, TMEM132A, TMEM132B, TMEM132D, TMEM190, TNC, TNFAIP3, TNFAIP6, TNFAIP8, TNFRSF11B, TNFRSF17, TNFRSF19, TNFRSF1A, TNFRSF1B, TNFRSF21, TNFSF12, TNFSF13B, TNFSF14, TNFSF15, TNFSF8, TNR, TP53I3, TPI1, TPM4, TPP1, TPSAB1, TPSB2, TPST1, TPST2, TRDMT1, TREM1, TREM2, TREML2, TRIL, TRIM3, TRIO, TSG101, TSSC4, TSTD1, TTL, TWSG1, TXNDC12, TXNDC15, TXNDC5, TXNL4B, TYRO3, UAP1, UBASH3B, UBE2C, UBE2F, UBE2N, UBLCP1, UBXN2B, UCMA, UGDH, UGT1A1, UGT1A6, ULK3, UNC5B, UNC5C, UNC5D, UPP1, UROD, UROS, USP15, USP8, UST, UXS1, VASN, VAT1, VAV1, VEGFA, VEGFC, VIM, VIT, VNN2, VOPP1, VPS26A, VTA1, VTN, VWA1, VWA2, VWC2, VWF, WBP2, WFDC1, WFDC2, WFDC5, WFIKKN1, WFIKKN2, WIF1, WWOX, XCL2, XPNPEP1, XRCC4, XXYLT1, YEATS4, YWHAB, ZFAND1, ZG16B, ZYX
Column: 12916_2025_3848_MOESM1_ESM.xlsx-S5-Unnamed_1

Paper: PMC11752817 (part 1 of 3)
